Paper: PMC11438478
Gene lists read by software from the paper's tables and supplementary files (Rummagene). Names were converted to human gene symbols, whatever the organism studied; row order is not kept.

Column: copd-19-2073.nxml-Table_1-Gene
Genes (23): CCR7, MMP3, LTA, CD4, TLR4, IL10, IL1A, GFAP, NR4A1, ACE2, TP53, PLG, FASLG, MYC, POMC, FOS, EGF, CSF3, SPP1, AGT, CCR2, INS, ADIPOQ

Column: copd-19-2073.nxml-Table_3-Gene
Genes (11): ADIPOQ, IL1A, CSF3, CCR2, GFAP, FOS, ACE2, CSF1, CD4, EGF, CCR7

Column: copd-19-2073.nxml-Table_3-Gene_1
Genes (11): MYC, TP53, TLR4, NR4A1, LTA, INS, POMC, PLG, LRRK2, IL10, SPP1
